Source: Rummagene, which extracts columns of genes from supplementary tables. Genes are given as human symbols even where the study used another organism, and not in the table's order.

Genes (190): ABCA13 ABCA2 ABCA3 ABCC5 ACACB ACHE ADCY3 ADGRV1 AHNAK AHNAK2 AKAP9 ANK2 ANKRD17 ANKRD20A1 APC2 APOB ARID1B ASH1L ATP10A ATP2A1 ATP2B4 BIRC6 BLTP2 BRCA2 C2CD3 CACNA1D CACNA1H CACNA1S CCDC87 CDC42BPB CEP350 CHD2 CHD8 CLASP1 CLCNKB CNTNAP3B CNTNAP4 CREBBP CSAD DENND4A DHX57 DMPK DNAH1 DNAH10 DNAH2 DNAH7 DNMT3A DYNC1H1 DYSF EIF4G2 EP400 FAT1 FAT2 FAT3 FAT4 FBN1 FCGBP FN1 FOXG1 FRYL GAPVD1 GIGYF2 GNAS GOLGA3 GOLGA8N GRIK5 GRIN2B GSE1 GTF3C1 HECTD4 HERC1 HIVEP1 HRNR IGF2R INSM2 KCNJ6 KDM5B KIF13B KIRREL3 KLHL25 KMT2C LAMB1 LAMC3 LMTK2 LRP1 LRP2 LRRC37A3 MAGEC1 MDC1 MED13 MEGF11 METTL16 MFRP MUC12 MUC17 MUC5B MYH14 MYO1E MYO5A MYO7B MYT1L NEB NLRP7 NLRX1 NOTCH1 NOTCH3 NRXN1 NSD1 NUMA1 NUP188 OBSCN OTOGL P4HA2 PAPOLG PCNX1 PDZD8 PHRF1 PIKFYVE PKHD1 PLCG2 PLEC POGZ POM121 POM121C POTEM PRKAR1B PRKCA PRKDC PRRC2C PTEN PTK7 PYHIN1 RELN RRP8 RUFY1 RUNDC1 RYR1 RYR2 SCN1A SCN2A SETD5 SF3B1 SIGLEC1 SLC34A1 SLC6A1 SLC6A13 SLIT2 SMARCA4 SMCHD1 SNRNP200 SPEN SRCAP SRRM2 STARD9 STRIP2 SYNE1 SYNGAP1 TAF6 TBR1 TCHH TET2 TMEM94 TOP3B TRIO TRIP12 TRPM6 TRRAP TSC2 TTLL3 TTN UBE3C UBR2 UBR4 UBR5 UIMC1 UNC45B USH2A USP45 VARS1 VCX3A WDFY3 WDFY4 WDR35 WDR81 ZAN ZDBF2 ZFHX3 ZFPM2 ZNF462 ZNF880
Column: media-1.xlsx-Autism_Frequently_Mutated_Genes-Genes

Genes (168): ABL1 ACVR1 AGO2 AKT1 AKT2 AKT3 ALK APC AR ARAF ATM AURKA BAP1 BARD1 BCL2 BRAF BRCA1 BRCA2 BRIP1 BTK CARD11 CBL CCND1 CCND3 CDH1 CDK12 CDK4 CDKN1B CDKN2A CDKN2B CHEK2 CREBBP CSF1R CTCF CTLA4 CTNNB1 CYSLTR2 DICER1 DIS3 EGFR ELF3 EP300 EPAS1 ERBB2 ERBB3 ERBB4 ERCC2 ERCC3 ERCC4 ESR1 ETV6 EZH2 FANCA FAT1 FBXW7 FGFR1 FGFR2 FGFR3 FGFR4 FLT3 FOXA1 FOXL2 FOXO1 FOXP1 GLI1 GNA11 GNAQ GNAS H1-2 H3-3A HERC2 HRAS IDH1 IDH2 IGF1R JAK1 JAK2 JAK3 KDM5C KDR KEAP1 KIT KLF4 KMT2C KNSTRN KRAS MAP2K1 MAP2K2 MAP2K4 MAPK1 MDM4 MED12 MEF2B MET MLH1 MPL MSH2 MSH6 MTOR MYC MYCN MYOD1 NF1 NF2 NFE2L2 NOTCH1 NRAS NSD2 NTRK1 NTRK3 NUP93 PALB2 PDGFRA PDGFRB PIK3CA PIK3CB PIK3CD PIK3R1 PIK3R2 PIM1 PMS1 PMS2 POLE PPP2R1A PPP6C PTEN PTPN11 PTPRD PTPRT RAB35 RAC1 RAD51C RAD54L RAF1 RASA1 RB1 RET RHEB RHOA RIT1 ROS1 RUNX1 SDHB SDHC SETD2 SF3B1 SHOC2 SMAD2 SMAD3 SMAD4 SMARCA4 SMO SOS1 SOX9 SPOP SRSF2 STAT3 STK11 TERT TET2 TGFBR1 TGFBR2 TP53 TSC1 TSC2 VHL XPO1 XRCC2
Column: media-1.xlsx-Breast_Cancer_Driver_Genes-Genes

Genes (234): ABCA13 ABCA2 ABCC5 ACACB ACHE ADCY3 AGR2 AHNAK AHNAK2 AKAP9 ANK2 ANKRD17 ANKRD20A1 ANLN APBB1 APC2 APEX1 APOB APP ARID1B ATP10A ATP2A1 ATP2B4 ATXN1 BAG2 BCAR1 BIRC3 BIRC6 BLTP2 BMI1 BRCA1 BRCA2 BRD3 BRD4 C2CD3 CACNA1D CACNA1S CALM1 CANX CCDC87 CDC42 CDC42BPB CDC5L CEP350 CHD2 CHD4 CHD8 CHMP4B CIT CLASP1 CLK1 CNTNAP3B CNTNAP4 COPS5 CREBBP CSAD CUL3 CYLD DENND4A DISC1 DMPK DNAH1 DNAH10 DNAH2 DNAH7 DNMT3A DVL2 DYNC1H1 DYSF ECT2 EGFR EIF4G2 EP400 ESR1 ESR2 EWSR1 EZH2 FAT1 FAT2 FAT3 FAT4 FBN1 FBXO2 FBXO6 FLNA FN1 FOXG1 FRYL FZR1 GAPVD1 GIGYF2 GNAS GOLGA2 GRIK5 GRIN2B GSE1 GSK3B GTF3C1 H2AZ1 H2BC21 HDAC2 HERC1 HEXIM1 HIVEP1 HNRNPH1 HNRNPL HRNR HSP90AA1 HSP90AB1 HSPA8 HSPB1 INSM2 KDM5B KIF13B KIF14 KIF20A KIF23 KIRREL3 KLHL25 KMT2C LAMB1 LAMC3 LMBR1L LMNA LMTK2 LRP1 LRP2 LRRC37A3 LYN MAGEC1 MAPT MCM2 MDC1 MED13 MEGF11 METTL16 MOV10 MUC5B MYC MYH14 MYH9 MYO1E MYT1L NEB NLRX1 NOTCH1 NOTCH3 NR3C1 NSD1 NTRK1 NUMA1 NUP188 OBSCN OPTN P4HA2 PAPOLG PCNA PDLIM7 PHRF1 PIKFYVE PKHD1 PLCG2 PLEC PLEKHA4 POGZ POM121 POM121C PRKCA PRKDC PRRC2C PTEN PTK7 PYHIN1 RAC1 RECQL4 RELN RHOA RHOU RIGI RNF123 RUFY1 RUNDC1 RYBP RYR1 RYR2 SCN1A SETD5 SF3B1 SIRT6 SLC34A1 SLC6A13 SMARCA4 SMCHD1 SNRNP200 SOX2 SPEN SQSTM1 SRCAP STARD9 STAU1 STRIP2 SUMO2 SYNE1 SYNGAP1 TAF6 TBR1 TCHH TET2 TOP3B TP53 TRIM25 TRIM28 TRIP12 TRPM6 TRRAP TSC2 TTN UBE3C UBR4 UIMC1 USH2A USP45 VARS1 VIRMA WDFY3 WDFY4 WDR35 WDR81 YWHAQ YWHAZ ZDBF2 ZFHX3 ZFPM2 ZNF462
Column: media-1.xlsx-Autism_specific_network-source

Genes (329): ABCA13 ABCA3 ABCC5 ACACB ACHE ACTB ACTN2 ADCY3 AGR2 AHNAK AHNAK2 AKAP9 ANK1 ANK2 ANKRD17 ANKRD20A1 ANLN APBB1 APC2 APEX1 APOB APP AR ARID1B ASH1L ATP10A ATP2A1 ATP2B4 BAG2 BAG5 BCAR1 BCL6 BIRC3 BIRC6 BLTP2 BRCA1 BRCA2 BRD3 BRD4 BSG C2CD3 CACNA1D CACNA1H CACNA1S CALM1 CANX CAV1 CBX5 CCDC87 CDC42BPB CDC5L CDK9 CEP350 CFTR CHD2 CHD4 CHD8 CHMP4B CLASP1 CLK1 CNTNAP3B CNTNAP4 COPS5 CSAD CSNK2A2 CTBP1 CTNNB1 CUL7 CYLD DCTN1 DENND4A DHX57 DLG3 DLG4 DMPK DNAH1 DNAH10 DNAH2 DNAH7 DNMT3A DUSP16 DYNC1H1 DYNLL2 DYSF ECT2 EEF1A1 EFTUD2 EGFR EGLN3 EIF4G2 ELAVL1 ENO1 EP300 EP400 ESR1 EZH2 EZR FAT1 FAT2 FAT3 FAT4 FBN1 FBXO2 FBXO6 FBXW7 FLNA FLNB FLNC FMR1 FN1 FOXG1 FRYL FZR1 GABARAP GAPVD1 GIGYF2 GNAS GOLGA2 GOLGA3 GRB2 GRIK5 GRIN2B GSE1 GSK3B GTF3C1 H1-5 H2AZ1 H2BC21 H3-4 H3C1 H4C16 HDAC1 HDAC2 HERC1 HEXIM1 HIVEP1 HRNR HSP90AA1 HSP90AB1 HSPA1A HSPA5 HSPA8 HSPB1 IGF2R INSM2 JPH4 JUN KIF13B KIF14 KIF23 KIRREL3 KLHL25 KMT2C KRAS LAMB1 LAMC3 LGALS1 LMBR1L LMNA LMTK2 LRP1 LRP2 LRRC37A3 LYN MAGEC1 MAPK14 MAPRE1 MAPT MCM2 MDC1 MED13 MEGF11 MOV10 MUC12 MUC17 MUC5B MYC MYH14 MYH9 MYO1E MYO5A MYOM2 MYT1L NEB NLRP7 NLRX1 NOTCH1 NOTCH3 NPM1 NR2C2 NRXN1 NSD1 NTN5 NTRK1 NUMA1 NUP188 NXF1 OBSCN OPTN P4HA2 PAPOLG PARP1 PCNA PDLIM7 PDZD8 PHRF1 PIKFYVE PIN1 PKHD1 PLCG2 PLEC PLEKHA4 POGZ POLR1E POM121 POM121C POTEM PPP1CA PPP1CC PRC1 PRKACA PRKAR1B PRKCA PRKDC PRRC2C PTEN PTK7 PYHIN1 RAB11A RAB4A RAB5A RAC1 RAC3 RACK1 RELN RHOA RHOB RHOF RHOU RIGI RNF123 RNF4 RRP8 RUFY1 RUNDC1 RUVBL1 RUVBL2 RYBP RYR2 SCN1A SCN2A SDF2L1 SETD5 SF3B1 SHANK3 SIRT6 SLC34A1 SLC6A13 SLIT2 SMARCA4 SMCHD1 SMURF2 SNRNP200 SNRNP70 SNW1 SOX2 SP1 SPEN SQSTM1 SRCAP SRI SRRM2 STARD9 STAT3 STRIP2 STX7 SUMO1 SUMO2 SUPT5H SYNE1 SYNGAP1 TAF6 TBR1 TCHH TET2 TNF TNKS2 TOP3B TP53 TRIM25 TRIM28 TRIM55 TRIM63 TRIO TRIP12 TRPM6 TRRAP TSC2 TTLL3 TTN UBE3C UBR2 UBR4 UBR5 UIMC1 UNC45B USH2A USP45 VARS1 VCP VIM VIRMA VRK1 WDFY3 WDFY4 WDR35 WDR5 WDR81 XPO1 YWHAB YWHAE YWHAG YWHAH YWHAQ YWHAZ ZDBF2 ZFHX3 ZFPM2 ZNF462
Column: media-1.xlsx-Autism_specific_network-target

Genes (169): ABL1 ACVR1 AKT1 AKT2 AKT3 ALK APC AR ARAF ATM AURKA BAP1 BARD1 BCL2 BRAF BRCA1 BRCA2 BRIP1 BTK CABIN1 CARD11 CBL CCND1 CCND3 CDH1 CDK12 CDK4 CDKN1B CDKN2A CDKN2B CHEK2 CREBBP CSF1R CTLA4 CTNNB1 CUL3 CYSLTR2 DICER1 DIS3 EGFR ELF3 EP300 EPAS1 ERBB2 ERBB3 ERBB4 ERCC2 ERCC3 ERCC4 ESR1 ETV6 EZH2 FANCA FAT1 FBXW7 FGFR1 FGFR2 FGFR3 FGFR4 FLT3 FOXL2 FOXO1 FOXP1 GLI1 GNA11 GNAS GRB2 H1-2 H3-3A HDAC6 HERC2 HRAS IDH1 IGF1R IKBKG JAK1 JAK2 JAK3 KDM5C KDR KEAP1 KIT KLF4 KRAS MAP2K1 MAP2K2 MAP2K4 MAPK1 MDM4 MED12 MEF2A MEF2B MEF2C MET MLH1 MPL MSH2 MSH6 MYC MYCN MYOD1 NCK1 NEDD4 NF1 NF2 NFE2L2 NOTCH1 NRAS NTRK1 NTRK3 NUP93 PALB2 PDGFRA PDGFRB PIK3CA PIK3CB PIK3CD PIK3R1 PIK3R2 PIM1 PKM PMS1 PMS2 POLE PPP2R1A PPP6C PTPN11 PTPN6 PTPRD PTPRT RAC1 RAD51 RAD51C RAD54L RAF1 RASA1 RB1 RET RHEB RHOA RIT1 ROS1 SDHB SDHC SETD2 SF3B1 SHOC2 SMAD2 SMAD3 SMAD4 SMARCA4 SOS1 SOX9 SPOP SRSF2 STAT3 STK11 SUMO1 TERT TET2 TGFBR1 TGFBR2 TP53 TRIM25 TSC1 TSC2 VHL XPO1 XRCC2
Column: media-1.xlsx-BRCA_specific_network-source

Genes (275): ABCB5 ABL1 ACVR1 AKT1 AKT2 AKT3 ALK APC APEX1 APP AR ARAF ATM AURKA BAP1 BARD1 BCL2 BLM BRAF BRCA1 BRCA2 BRD4 BRIP1 BTK CABIN1 CARD11 CBL CCND1 CCND3 CDC5L CDH1 CDK12 CDK2 CDK4 CDK6 CDKN1A CDKN1B CDKN2A CDKN2B CHEK2 COPS5 CREBBP CSF1 CSF1R CTCF CTLA4 CTNNB1 CUL3 CYLC2 CYSLTR2 DICER1 DIS3 EGFR EGLN3 ELAVL1 ELF3 EME1 EP300 EPAS1 EPHA2 ERBB2 ERBB3 ERBB4 ERCC2 ERCC3 ERCC4 ESR1 ESR2 ETV6 EZH2 FANCA FANCD2 FAT1 FBXW7 FGF18 FGF23 FGF5 FGF6 FGFR1 FGFR2 FGFR3 FLT3 FOXA1 FOXL2 FOXO1 FOXP1 FYN FZR1 GLI1 GNA11 GNAQ GNAS GRB2 GSK3B H1-2 H3-3A H3C1 H4C16 HDAC1 HDAC2 HDAC6 HDAC9 HELQ HERC2 HES5 HIF1A HNRNPH1 HNRNPL HRAS HSP90AA1 HSP90AB1 HSPA1A HSPA8 HTT HUWE1 IDH1 IDH2 IGF1R IKBKG IL3 IRS2 JAK1 JAK2 JAK3 JUN KDM5C KDR KEAP1 KIT KLB KLF4 KRAS LCK LYN MAP2K1 MAP2K2 MAP2K4 MAPK1 MDM2 MDM4 MED12 MEF2A MEF2B MEF2C MEF2D MET MLH1 MMS19 MPL MSH2 MSH6 MTOR MYC MYCN MYOD1 NAT2 NCK1 NEDD4 NF1 NF2 NFE2L2 NKIRAS1 NOTCH1 NPM1 NRAS NRG2 NTRK1 NTRK3 NUP93 OR6K3 PAK1 PALB2 PAQR4 PCNA PDGFRA PDGFRB PHKB PIK3CA PIK3CB PIK3CD PIK3R1 PIK3R2 PIM1 PKM PLCG1 PLEKHA4 PMS1 PMS2 POLE POLN POLR2A PPP1CA PPP1CC PPP2CA PPP2R1A PPP6C PRKCA PSD2 PTEN PTGES3 PTPN1 PTPN11 PTPN6 PTPRD PTPRT RAB35 RAC1 RAD51 RAD51B RAD51D RAD54L RAF1 RASA1 RB1 RET RGL1 RHEB RHOA RIT1 RIT2 RNF4 ROS1 RPA1 RUNX1 SDHC SDHD SETD2 SF3B1 SH2B1 SHC1 SHC4 SIRT1 SLA2 SLC68A1 SMAD2 SMAD3 SMAD4 SMARCA4 SMO SNW1 SOCS1 SOS1 SOX9 SPOP SPTA1 SQSTM1 SRC SRSF2 STAP2 STAT3 STK11 SUMO2 TERT TET2 TGFBR1 TGFBR2 TP53 TRIM25 TRIM28 TSC1 TSC2 TTYH2 UBE2I UBN2 USP7 VAV3 VHL XPO1 XRCC2 YES1 YWHAB YWHAE YWHAG YWHAQ YWHAZ
Column: media-1.xlsx-BRCA_specific_network-target

Paper: PMC12646165
